Paper: PMC11923996
Gene lists read by software from the paper's tables and supplementary files (Rummagene). Names were converted to human gene symbols, whatever the organism studied; row order is not kept.

Column: ADVS-12-2414141-s002.pdf-2-Antigens
Genes (12): FTL NDUFA6 OGDH OXSM ACSL4 MYC MT-CO2 SLC7A11 GPX4 KAT8 PCK2 TFRC

Column: ADVS-12-2414141-s001.xlsx-Table_S1-Gene_names
Genes (55): BEND3 AGTPBP1 TPGS2 RYR2 HMMR FXR1 DDX27 CNBD2 LCORL KCNB1 SMARCA1 MTHFD2L KRT35 GIPC1 UBE2G1 TRIM3 QSER1 PCK2 ZNF709 TDRD7 GLYAT GBF1 SYK CHID1 KIF2A AP3B2 TBC1D2B MPP4 NTF3 SSBP1 SSH2 SLC25A5 NADK DNAH9 ZFC3H1 ATP8A1 PIK3R4 YARS1 NEB DRC1 MOGAT2 ABRAXAS1 SMCHD1 ATRIP ZNF518B MYO9A MEMO1 ZNF222 EML6 PGM1 MAP3K8 SPATA20 FLRT2 TRIT1 GRK3

Column: ADVS-12-2414141-s001.xlsx-Table_S2-Gene_names
Genes (891): RPS27 APRT RAC2 FAM120A SLC44A1 DARS2 MRC2 APEX1 KPNA2 LIPA NPEPPS WASHC4 STRN3 MARCKS DRG1 TOP2A RO60 GLMN STAM SPATA20 PCBP1 MDH2 ZC3HAV1 KDELR2 COPB1 COPB2 PLEC DYNC1H1 YBX3 POLR3A DDX21 TARS1 SF3A3 NPM3 KHDRBS1 TP53BP1 ATP6V1E1 IFIT1 CNN3 PRPF4 RAD21 RPL6 RPL9 PCNP DPYSL2 ADAM10 DYNC1LI1 L2HGDH FXR2 NUP188 ACTN1 CEP43 CDV3 ARFGAP1 ATP6V1G1 DDX42 PGM3 LSM12 B2M EIF2AK2 HNRNPH2 RFTN1 ERMP1 SQOR GET4 TPM1 STRAP HACL1 FASTKD4 DDB1 PSMD5 DPP7 GART CALU TCP1 NRDC COPG2 SYAP1 CAT RAB8A VDAC3 EPS15 SRPK2 RP2 CLIC4 ITPR3 NAE1 BCAS2 TRIP4 BOP1 CAPN2 HIP1R USP9X RRS1 AP3D1 TUFM SLC4A1AP PALM2AKAP2 GLYR1 GTF3C5 VCPIP1 ECHDC1 GORASP2 COPE SLTM POP1 VCP PLA2G3 FBL APOL2 SRM PSMB1 TOR1AIP2 IVD DNAAF5 NELFB MYH10 SNRPA SPC24 CTNNA1 SLC41A3 PSMB3 WBP11 RPS26 VARS1 G6PD CLUH HEXA CD151 RRM2 RAE1 UBE2E1 MANF THBS1 SMARCD2 GMPS PPP1R7 CARM1 PLXNA2 CAST CCT6A STRN CNP DNAJC13 ACADVL PI4K2A DNM2 PIGS PPP5C PRPSAP2 SLC25A6 YWHAZ CCT7 HMOX2 RANGAP1 SART1 SNRNP70 TUBA1C EPRS1 DHX9 RAD23B TOMM70 LMAN2 VASP WARS1 PAICS TMX2 SAMSN1 WDR4 COMMD9 FLOT1 SLC27A4 ECHS1 PRPF40A TDRD7 MTA1 PSMD7 HS1BP3 FLNC ACO2 CEBPZ PLAA RPS7 ACOT9 TOP1 CAB39 ETFA AFG2A RPL23 EMC1 XPOT FARSB HSD17B12 SND1 ITGA3 GTF2F1 SMS MRPL11 FLNA EPHX1 TM9SF2 PDCD2L HNRNPUL1 AIMP2 IMPDH2 EDARADD PXN ATP5PD DPP9 PZP ESD TMPO SUPT16H GLE1 COPS7B SERPINH1 GGT5 ATL3 SFPQ EIF4G3 ACTR1A GRN GBA1 PLIN3 PCID2 ACTR2 DNAJC2 ESF1 URB1 NRBP1 ARAP1 DDX31 PURA USP7 CNOT12 IAH1 PSAP MAN2B1 NONO PSMG1 XRN2 RPS3 C1QBP CCAR1 USO1 ADSS2 ZFR NCAPD2 PRDX3 CPOX PSMC3 IPO7 RDX CAVIN1 RAB3GAP2 NUP205 PCBP2 TGFBI UAP1L1 COMMD4 INF2 OAS3 GOLPH3 LASP1 CLASP1 TPT1 ESYT1 LRP1 ANAPC7 GFPT1 ABR MPST KRT7 SNAP23 SLC15A4 ARHGAP18 RPL4 NUDT2 HSPD1 SSB CCDC22 ARL6IP5 NUTM1 BID FTL TAF15 AKT1 CD9 PSMB9 IRS2 RAB21 UFL1 CMAS HDGFL2 NDUFS1 NUTF2 NSDHL ARFGAP2 XPO5 HEATR6 SDHA ANXA3 PGAM1 TPP1 KPNA3 UBA2 CRK KRT19 FLII HADHB SLC7A5 ALDH1B1 EIF3B HMMR HCFC1 ACTG1 UAP1 FKBP5 VAV2 BCCIP ATP6V1B2 PDS5A MOGAT2 PTBP3 HYCC1 RNF213 SF3B1 SEC24C SHFL EIF5B RIN1 LAMC1 TXN ACSL1 PSMC5 ITM2C HDLBP NOM1 MYD88 GSN LMAN1 RAN BCS1L YRDC RPL13 CYB5R3 TUBB8 LMNB1 IDH2 DCPH1 PWP2 CAPN1 MX1 PELO VPS16 OTUB1 PPOX SPTBN1 DLAT FHL1 MT2A VAT1 GPD2 MCM2 LGALS3BP LNPEP RPS13 DHRS7 DHX15 P3H4 RAF1 RBM26 OAT ACTN4 CHMP5 NOL9 GAA PSMD10 TPR PRMT5 UROD DCBLD2 RSU1 DNAJC1 SAMD4B PSAT1 LSM3 RPL13A SLC39A7 AATF IPO5 NOSIP PAPSS1 AARS1 TTYH3 RACK1 ALB RELCH PA2G4 TLN1 ARPC3 ARF4 UBA6 CBR1 DDX52 RPS17 EEF2 NT5C2 CTSB ITGB1 TUBA4A PTMS LAMP1 ABLIM3 ANXA6 HIBADH NCKAP1 FTSJ3 RPL18 CSE1L EXOC5 IDI1 OPTN RPS11 KTN1 RNPEP STEAP3 HSD17B2 SOD2 TPP2 MAPRE1 PTGES2 HNRNPM ARPC2 HDGF RAB2A TGFB1I1 GLUD1 RRM1 SNTB2 CCN1 LONP1 MYBBP1A FERMT2 NIFK HSP90AB1 SNRNP200 IPO4 HIBCH CXCL5 FARP1 PYCARD WDR26 ITGA2 DHX29 PEPD SLC25A12 ARPC1B IGF2BP1 DRC8 HPRT1 HNRNPUL2 ABCE1 RALY UGDH KRT9 ME2 STX8 FNDC3B RECQL PDIA6 KRT10 IQGAP1 MME MRPL49 BASP1 DYNC1I2 DLST NOL10 PYGB YARS2 TAB2 NUCLEOLIN GLG1 NUDT16 ATP1A1 AIFM1 PDS5B RPS3A APEH TIMM29 P4HB MYO1C MVP TMED10 SNU13 WFS1 PSMF1 FEN1 TNPO3 UQCRC1 RARS1 DOLPP1 UNC13D SNX5 IRGQ MCM7 CUL3 RRBP1 TOMM34 LMNB2 RANBP3 CRIP2 PFKL FKBP8 TRIM25 XRCC6 ADRM1 LTA4H NCLN PRKDC NUP88 MIX23 NAP1L4 RAB35 GIPC1 TCIRG1 SKIC3 PMM2 MCCC2 NGDN RMDN3 NFS1 UPF1 CXCL1 RBBP7 DNM1 U2SURP ASCC2 MAP4 GLRX3 SCFD1 NNMT PRPF19 CPNE1 PSMA3 RAD50 AP1G1 ACAA1 BKGD S100A6 PRKACG PTDSS1 SPPL2A DIAPH1 SSRP1 RPL10A EIF3M GNA13 FMR1 GSK3B H1-1 CTSZ RPN2 RHOA CCDC6 SLC25A24 CS SRRM1 RBMX CCT4 ABRACL KRT6B YARS1 ANAPC4 PDCD5 HMBS CANX PCYOX1L ORC3 TWF2 GTF3C3 WDR3 NIBAN2 SYNCRIP HNRNPH3 ANPEP DGKA RANBP1 NUCB1 SF1 MMS19 LGALS1 MRPS10 ENOSF1 PTRH2 AK3 F8A1 PGD WDR36 SART3 MYOF STIM1 H1-5 KRT14 GIGYF2 PSMC4 RPS21 ADK PDCD6 KPNA4 RCC2 MRPS34 FAM114A2 TCOF1 SEC31A MYH9 GLTP MVD STMN1 CORO1C CNPY2 OXA1L RPS12 SLC25A13 P4HA1 CLTC CAND1 LIMCH1 ASMTL UQCRC2 BCKDHB SMPD4 NT5DC1 TAGLN2 HP1BP3 ASCC3 FUCA1 MON2 RYR2 RPL14 PTCD3 INTS4 SEC63 ATP13A1 CTBP1 FHL3 NASP SRSF10 CD2AP GDF15 PCK2 PSMA5 TRIP12 CDK5RAP3 CYCS SFXN3 ANAPC1 SLC75A1 PCYOX1 SAMHD1 HLA-A PYM1 EIF2S2 EIF3J AP3B1 CNBP AGPS PARP1 PFN1 PPP2R1A RAB7A MESD P4HA2 OXSM GAPVD1 ATP6V1A XPO1 RPL3 FBLN1 STOML2 TRIM28 AP2A1 GALE VWA8 NID1 CAMK1 UTP15 THOC6 CCT8 SMC3 TRIM3 HLA-C DARS1 NPC1 GPI PELP1 HNRNPU ALDH18A1 EMD RPRD1A GNAI1 PITRM1 UFC1 PLS3 LRRC47 PCNA DDX41 HADHA LAMA1 NLN P3H3 KAT8 PLSCR1 VTN USP39 KRT16 HADH DYNLT1 YWHAG SMG9 MYL6 TALDO1 AHSG SPTAN1 ACTR1B NAGK ABI1 KRT8 FBXL18 POLR3C SGPL1 TYMS RPLP1 PSMD11 PGM2 RCN2 PMPCB TF ANXA1 GNB1 NAMPT FASN AKR1B1 PXMP2 ATP2A2 RPSA NCDN MRE11 THOC2 EIF2B1 CKAP4 SNW1 CEP170 HEATR1 YWHAQ XPNPEP1 RPL8 KPNB1 COPS3 ACTR3 CRYZ IFNGR1 FUCA2 FKBP4 XRCC5 RPLP0 NMT1 ALDH2 ACOT7 EIF4B HSPBP1 COPA TTC1 RPA2 CLINT1 NOP56 CAVIN2 VDAC2 LRPPRC ADH5 AHCY HUWE1 TRIM23 CAD ALDH16A1 SEC23B SBDS LSM5 TBC1D13 PIGT ACSS3 MCAM CSF1 LMNA GBE1 MYO1B CMBL PSMD1 NPM1 SRP68 SNAPIN RPS14 TUBGCP3 MAVS ATXN10 PPP1CC PEA15 CZIB PPAT PSMC2 NUP93 PFDN5 FLAD1 VTA1 EIF5 PSME4 DHX30 INTS3 NAPRT PARVA TXNDC12 NEDD4 COG3 ECE1 LYPLA1 HK1 UMPS GNE PSMB2 EEF1G HINT1 CAPN5 FSCN1 DBN1 PFAS RPS25 BANF1 DDX17 DCPS HYOU1 MAPK1 SEC13 RPN1 RPA1 MTHFD1 LGMN TXNRD1 COG1 NDFIP1 TBL2 ANP32A TAMM41 EIF3K FN1 BCHE ZW10 MAPKAP1 COTL1 LETM1 TMED9 NQO1 WDR13 NHERF1 SDCBP JAGN1 DDX1 PYGL RUVBL1 PSMD3 CAP1 DTX3L RBM25 PSMD2 TNPO1 HINT2 OGT SLC35E1 PSME2 ENO1 DCXR NDUFV2 MGST3 PSME1 FUBP3 SLC25A11 BCAT1 IPO9 ENO2 AHNAK HNRNPAB
